Paper: PMC13094536
Gene lists read by software from the paper's tables and supplementary files (Rummagene). Names were converted to human gene symbols, whatever the organism studied; row order is not kept.

Column: EXP2-6-70160-s009.xlsx-Sheet1-Supplementary_Table_S8_Alternative_splicing_changes_between_APOE4_RBFOX1-KO_and_APOE4_organoids_at_Day_7
Genes (1138): AAMDC, ABCB6, ABCC6, ABCC8, ABRAXAS1, ACACA, ACADSB, ACOT11, ACOX1, ACSL4, ACTR6, ADAM12, ADAM22, ADAM8, ADARB1, ADAT1, ADCK1, ADGRB2, ADGRL2, ADHFE1, ADORA1, AFF2, AFG1L, AFG2B, AGAP1, AGBL2, AGBL3, AGMO, AGPAT3, AGRN, AKR1E2, AKR7A3, AKT2, ALAS1, AMDHD1, AMDHD2, AMIGO2, AMPD2, AMPH, ANAPC11, ANKAR, ANKHD1, ANKLE1, ANKRD12, ANKRD28, ANKRD36B, ANXA11, AOPEP, AP1G2, APBB2, APLP1, ARF3, ARHGAP23, ARHGAP27, ARHGEF10, ARHGEF11, ARHGEF12, ARIH2, ARL4A, ARMC2, ARMC8, ARMH1, ARNT, ARPC2, ARPP19, ARRDC2, AS3MT, ASAP2, ASB1, ASCC2, ASXL3, ATG10, ATG12, ATG16L2, ATG7, ATL2, ATP11A, ATP2A1, ATP2C1, ATP5MG, ATP9A, ATXN2L, AUTS2, B3GALNT1, B4GALT4, B9D1, BANP, BBOF1, BBS4, BBS9, BCS1L, BIN1, BLOC1S6, BLTP1, BOD1L1, BRME1, BROX, BTD, C1QTNF6, C22orf23, C2CD2L, C2orf76, C3orf18, C4orf36, C8orf58, CA8, CACNA2D4, CALB2, CAMLG, CAMSAP1, CAPN12, CAPRIN2, CARD10, CARF, CARMIL2, CATSPER2, CBFA2T2, CBY1, CCDC102B, CCDC148, CCDC15, CCDC150, CCDC183, CCDC186, CCDC24, CCDC30, CCDC63, CCDC74A, CCDC81, CCDC91, CCHCR1, CCM2, CCM2L, CCP110, CD47, CD72, CD79B, CDC14B, CDC25C, CDC27, CDK19, CDK20, CDKL1, CDKL3, CDR2, CDRT4, CEACAM19, CELF1, CENPC, CENPE, CENPI, CENPO, CEP162, CEP164, CEP192, CEP63, CEP72, CEP89, CERS4, CFAP410, CFAP43, CFAP44, CFAP46, CFAP69, CFAP70, CGREF1, CHIC1, CHST8, CIMAP1B, CIMIP2B, CKAP2L, CLCN3, CLCNKB, CLEC18C, CLK4, CLN3, CLPB, CMC2, CMTM5, CNOT1, CNOT2, CNTN4, CNTNAP3B, COL16A1, COL5A3, CPEB3, CPS1, CRCP, CRIP3, CSAD, CSPP1, CTIF, CTNS, CTSC, CTTNBP2, CTU2, CUBN, CUTC, CUX1, CWF19L1, CYB561D1, CYB5R5, CYP2D6, CYP2D7, CYP2S1, CYTH1, DAB2, DAG1, DAP3, DCAF17, DCAF6, DCDC1, DCLRE1C, DCST2, DCUN1D4, DDR1, DDX19B, DECR2, DEDD, DENND2B, DENND6B, DGCR6, DGKI, DGKK, DHRS2, DHX30, DICER1, DLEC1, DMC1, DMKN, DMPK, DNAAF11, DNAAF4, DNAAF5, DNAH14, DNAJB14, DNAJB4, DNAL1, DNASE1L1, DNM1, DNM2, DNMT1, DNMT3B, DOCK6, DOCK7, DOP1A, DOP1B, DPP4, DPP8, DPY19L2, DPY19L4, DPYSL4, DRC10, DRC4, DRC8, DSC2, DUS2, DYRK2, DYSF, DZANK1, DZIP1L, EBPL, EDEM2, EDEM3, EEF1AKMT1, EFCAB6, EGF, ELN, ELP2, EMID1, EML2, EMP3, EMSY, ENOSF1, ENOX2, ENPP5, ENTR1, ENTREP1, EP400, EPB41, EPB41L1, EPB41L3, EPHA10, EPS8L2, ERBB2, ERBIN, ERC2, ERCC6L2, ETV4, EVI5, EVL, EXD3, EXO5, FAM120A, FAM135A, FAM13A, FAM13B, FAM151B, FAM156A, FAM168A, FAM184A, FAM185A, FAM193B, FAM221A, FAM222B, FAM3A, FAM47E-STBD1, FAM76A, FAM86B2, FANCE, FAS, FASTKD3, FAXC, FBF1, FBN3, FBXL13, FBXO24, FBXW11, FBXW7, FCHSD1, FES, FGD4, FGFR1, FHAD1, FHIP1A, FHIP2B, FIGNL1, FKBP1B, FKRP, FKTN, FLAD1, FLNB, FLOT2, FLVCR1, FOXRED1, FRMD4A, FRYL, FUZ, FYRD1, G3BP2, GABPB1, GAL3ST1, GALE, GALK2, GALNT13, GALT, GARNL3, GAS2L3, GASK1A, GCNT1, GDPD2, GFRA2, GGA3, GGT1, GIGYF2, GINS3, GLB1L, GLB1L2, GLCE, GLMP, GNAI2, GOLGA4, GPR161, GPRASP3, GPX8, GRB10, GRHL1, GRK4, GSKIP, GTF2H3, GXYLT1, GYG2, H2BC11, HAUS2, HBP1, HCFC1, HCFC2, HDAC10, HDAC2, HDAC7, HDHD5, HECTD4, HELB, HERC1, HEXA, HEXD, HFM1, HHAT, HIVEP1, HLCS, HPS1, HROB, HS6ST2, HSD17B14, HYCC2, IAH1, ICA1L, ICE2, IDNK, IDS, IFI16, IFNGR2, IFNLR1, IFT56, IGFN1, IGSF1, IGSF11, IGSF3, IKBKE, IL17RB, IL17RC, IMMP1L, INO80E, INPP5K, INTS12, INTS9, INTU, IQCB1, IQCE, IQCH, IRAG1, IRAK4, ISCU, IST1, ITFG2, ITGB4, ITGB5, ITPRIPL1, IVD, JMJD1C, JUP, KALRN, KANK1, KANSL2, KANTR, KATNAL2, KATNIP, KBTBD3, KCNAB2, KCNE3, KCNG1, KCNK2, KCTD17, KDM1B, KDM3B, KDM4C, KDM6A, KHDRBS1, KIAA0586, KIAA1191, KIAA1217, KIF13B, KIF21B, KIF25, KIF9, KIFC3, KIZ, KLC4, KLHDC10, KLHL13, KLHL20, KLHL24, KLHL3, KNL1, KPNA1, LAMA4, LARGE2, LARP4, LARP7, LCA5, LCORL, LDAH, LIPE, LIPT1, LMBR1, LOXL3, LRP11, LRP12, LRP5, LRP8, LRRC20, LRRC37A2, LRRC41, LRRC75B, LRRC8D, LRRC9, LRRFIP1, LRRTM4, LRTOMT, LTBP4, LYRM1, MACF1, MADCAM1, MAGI3, MAK, MAMSTR, MAN2A2, MAN2C1, MAP3K3, MAP3K6, MAP3K8, MAP4, MAP4K4, MAPK1IP1L, MATR3, MBD5, MBNL3, MCF2L2, MDC1, MDH1B, MDM4, MEAF6, MEIG1, MEIOC, METTL23, METTL24, METTL25B, METTL26, METTL6, METTL8, MFF, MGA, MIA2, MIER1, MINDY1, MISO1, MITD1, MLH3, MLLT10, MLXIP, MMP17, MMRN1, MOB4, MOCS1, MOK, MORC2, MORC4, MORN5, MPHOSPH9, MPP2, MPP3, MPPE1, MPV17, MRM2, MRPL43, MRPL55, MRPS28, MSANTD3, MSRB3, MTHFD1, MTHFD2L, MTMR10, MTMR3, MTNAP1, MTRF1, MTUS1, MVP, MXD1, MXD3, MYH14, MYLK, MYO5C, MYO9B, MYOM2, N4BP2, NAALAD2, NAALADL1, NAALADL2, NAPB, NASP, NAT1, NAV3, NBEA, NBEAL2, NBN, NBPF15, NCOR2, NDRG4, NDUFA3, NDUFB8, NDUFC1, NEBL, NEDD1, NEDD4L, NEIL1, NEK1, NEU4, NEXN, NF1, NFAT5, NFATC3, NFE2L2, NFIC, NFRKB, NIPA2, NIPSNAP3B, NKD1, NKTR, NME6, NMRK2, NOL3, NPEPL1, NPIPA7, NPIPB5, NR1H3, NR2C1, NR4A1, NRDE2, NRG3, NRIP1, NRM, NSD2, NSRP1, NSUN7, NT5C3B, NTAQ1, NTM, NUCB2, NUP62CL, NUSAP1, OAZ3, OBSL1, OCIAD2, ODF2, OGG1, OPA1, OPN1SW, OPRK1, OPRL1, OPTN, OSBPL3, OVGP1, P2RX7, PABIR3, PACRGL, PAK3, PAN3, PAOX, PARD3, PARM1, PARPBP, PATJ, PAX2, PBRM1, PBX3, PCDH17, PCGF5, PCK2, PCLO, PCOLCE, PCSK4, PCYT2, PDCD11, PDE9A, PDGFRB, PDP1, PDPR, PDSS2, PEA15, PFKFB4, PFKM, PFKP, PGAP2, PHC3, PHF5A, PHF7, PHYHD1, PIBF1, PIGG, PIGL, PIGO, PILRA, PILRB, PIP5K1B, PIP5KL1, PIPOX, PITPNA, PKIA, PKNOX2, PLA2G2A, PLCB4, PLD3, PLEKHA1, PLEKHM1, PLK1, PMFBP1, PMM2, PMS1, PNPLA8, POGK, POLD1, POLL, POLR2F, POLR2J2, POU6F1, PPIL6, PPIP5K1, PPIP5K2, PPOX, PPP1R12B, PPP1R3E, PPP1R42, PPP4R4, PPP6R2, PPP6R3, PRC1, PRELID2, PRIMPOL, PRKCG, PRMT7, PRP4K, PRPSAP2, PRR5L, PRSS16, PRSS27, PRSS35, PRUNE1, PSME3, PSME3IP1, PSPH, PSTPIP1, PTCH1, PTER, PTPN13, PTPN23, PTPRG, PTPRN, PTTG1IP, PVR, PXK, PXYLP1, PYROXD2, QRICH1, QTMAN, R3HDM1, R3HDM2, RAB11FIP1, RABGAP1L, RABGEF1, RABL2A, RACGAP1, RAD1, RAD23A, RAD51AP1, RAD51D, RAI2, RANBP10, RANBP17, RAP1A, RAPGEF2, RARG, RBCK1, RBM23, RBM25, RBM6, RBMS2, RFX2, RGR, RGS12, RGS22, RHCE, RIBC1, RIC1, RILPL2, RIMS2, RINL, RND2, RNF135, RNF138, RNF14, RNF32, RNF34, RNF38, RNF4, RNH1, RNMT, RO60, ROBO2, ROBO3, ROGDI, RPGRIP1, RPP38, RPS24, RPS3, RPS6KA6, RPS6KL1, RRAGD, RRBP1, RSPO4, RSRP1, RSU1, RTKN, RWDD3, RYR1, SACS, SAMD4A, SAMD4B, SAXO4, SCAI, SCMH1, SCML2, SCN5A, SCUBE2, SCUBE3, SEC13, SEC16A, SEC22C, SEC24B, SEC31B, SECISBP2L, SEMA6C, SERF2, SETBP1, SETD2, SETD6, SGSM3, SH2D5, SH3BP1, SH3BP4, SHANK1, SIRAL1, SIRAL2, SIRT6, SLC10A7, SLC11A2, SLC12A4, SLC12A5, SLC13A3, SLC15A4, SLC1A3, SLC25A17, SLC25A23, SLC25A26, SLC25A35, SLC29A2, SLC2A11, SLC35A3, SLC35B3, SLC35D4, SLC35E2B, SLC35G1, SLC37A4, SLC38A9, SLC39A1, SLC39A11, SLC4A5, SLC5A5, SLC66A2, SLC67A2, SLC6A9, SLC9B2, SLC9D1, SLMAP, SMAD5, SMPD4, SMPDL3A, SMTNL2, SMUG1, SNAP47, SNAP91, SNAPIN, SNCAIP, SNRK, SNRPN, SNTG2, SNX16, SNX32, SOBP, SON, SORBS1, SORBS2, SPATA17, SPATA20, SPATA7, SPG21, SPIN1, SPNS1, SPOP, SPOPL, SPP1, SRGAP3, SRPK1, SRSF10, SRSF5, ST3GAL1, ST3GAL3, ST6GALNAC6, ST7L, STAR, STARD9, STIM2, STOML1, STOML3, STRADA, STRBP, STRN3, STX16, STYXL1, SULF1, SUMF2, SUN1, SUPT3H, SUPT5H, SVIL, SYNE4, SYT14, SYTL1, TACC2, TAF6, TANC2, TANGO2, TANK, TAPT1, TARBP1, TAS2R14, TASOR2, TASP1, TBC1D31, TBC1D5, TBL1XR1, TBXAS1, TCF25, TCOF1, TCTN2, TDG, TENM3, TGM3, THAP6, THAP8, THNSL2, THOC5, THPO, TIE1, TIGD7, TIMM23B, TM2D3, TMCC1, TMEM116, TMEM134, TMEM143, TMEM14B, TMEM175, TMEM178A, TMEM205, TMEM218, TMEM232, TMEM253, TMEM267, TMEM39A, TMEM44, TMEM50B, TMEM79, TMEM8B, TMEM94, TMPO, TNFSF12, TNFSF13, TNIK, TNNT1, TOP1MT, TOP6BL, TOR3A, TOX, TP53I11, TPCN1, TPCN2, TPGS2, TPK1, TRAPPC9, TRDMT1, TRERF1, TRIM33, TRIM37, TRIM39, TRIM46, TRIML2, TRIQK, TRIT1, TRMT10B, TRMT2B, TRPC1, TSC22D2, TSLIG1, TSPAN14, TSPAN19, TSPOAP1, TTC21A, TTC23, TTF2, TTLL3, TUBB6, TUBD1, TUT7, TVP23C, TXNDC11, TXNL4A, TYK2, U2AF1L4, UBA3, UBE2D4, UBE2K, UBE3A, UBL7, UBXN11, UBXN2B, UBXN8, UCHL1, UGGT2, ULK4, UNC5D, UNKL, UROS, USP53, USP8, VCPKMT, VEZT, VPS13B, VPS26C, VPS41, VSIG10, VTI1A, VWDE, WASF1, WASHC2A, WBP1, WDFY2, WDR17, WDR20, WDR53, WDR59, WHRN, WIZ, WNK1, WNK4, WNT2B, WSB1, WSCD2, WWP2, XKR5, XRCC3, XRRA1, YAF2, YAP1, ZBBX, ZBED11, ZBTB46, ZC3H13, ZC3HC1, ZCCHC2, ZCWPW1, ZDHHC3, ZFHX3, ZFP2, ZFP90, ZGRF1, ZIK1, ZKSCAN5, ZMAT1, ZMYM1, ZMYM6, ZNF112, ZNF138, ZNF142, ZNF146, ZNF155, ZNF160, ZNF18, ZNF185, ZNF19, ZNF195, ZNF2, ZNF211, ZNF213, ZNF214, ZNF227, ZNF23, ZNF254, ZNF263, ZNF266, ZNF28, ZNF3, ZNF329, ZNF345, ZNF346, ZNF35, ZNF397, ZNF415, ZNF419, ZNF438, ZNF444, ZNF446, ZNF45, ZNF468, ZNF497, ZNF518A, ZNF519, ZNF521, ZNF527, ZNF548, ZNF559-ZNF177, ZNF567, ZNF585B, ZNF587B, ZNF615, ZNF620, ZNF639, ZNF641, ZNF655, ZNF665, ZNF678, ZNF680, ZNF684, ZNF706, ZNF708, ZNF714, ZNF721, ZNF749, ZNF75A, ZNF761, ZNF763, ZNF765, ZNF772, ZNF778, ZNF782, ZNF786, ZNF789, ZNF83, ZNF852, ZNF880, ZNF91, ZNG1A, ZNG1E, ZNG1F, ZSCAN10, ZSCAN20, ZSCAN23, ZSCAN32, ZSWIM7
